Paper: PMC12621906
Gene lists read by software from the paper's tables and supplementary files (Rummagene). Names were converted to human gene symbols, whatever the organism studied; row order is not kept.

Column: media-1.pdf-64-Unnamed_0
Genes (38): HBG2, GHRL, SST, HBA1, INS, CTRC, PTPRD, CCSER1, LEPR, PTPRT, GCG, PCSK1, TTR, CRYBA2, CADM2, IRX2, RARRES2, ACSL1, CTRB1, ARX, DCC, FGF12, KCTD8, PRSS1, LSAMP, NEGR1, PLAGL1, UNC5D, ALB, CNTN5, PPY, ABTB3, CTRB2, ACVR1C, PYY, CHGA, ERBB4, HBA2
